Paper: PMC4449308
Gene lists read by software from the paper's tables and supplementary files (Rummagene). Names were converted to human gene symbols, whatever the organism studied; row order is not kept.

Column: NIHMS675373-supplement-3.xls-Table_S3_Downregulated_genes-Gene_Symbol
Genes (119): MYC MCM10 VNN2 PCNA RHEBL1 STAMBPL1 MASTL PPEF1 MSH6 EAF2 COL5A1 POLE2 CDCA4 UBE2T DUT GCNT1 PCOLCE2 MRPL17 TAGLN2 HELLS CLEC11A CCND3 APOBEC3B ENPP2 SLC8A1 RAD54B PIM1 MCM3 CDC25A FJX1 PACSIN3 APBB1IP DDIT4L CSMD1 UGT3A2 FAM111B DIAPH3 WDHD1 DTL DDX60 GLDC MCM4 IMPA2 AKR1A1 CDKN1A CHEK1 CHAF1A RRM2 WDR76 GINS2 ITGB2 SPP1 CHI3L2 RCC1 KNTC1 KANK2 IRF2BP2 HBEGF E2F8 MCM6 ID3 ASS1 ATRNL1 BRIP1 PHF19 TENT5C CDC45 NLN MDFI SKP2 MNS1 SFR1 IMMP2L TK1 BCAR3 NEXN MCM2 ISM1 PAICS DTX4 EFEMP1 POLR3G SPC25 DNPH1 LMNB1 PRKAR2B CAPSL CDC6 KCNJ2 KLHL23 GALNT12 PTGER2 ATAD2 CDKN1C UNG CENPU TIPIN ZNF608 KCNMB3 AS3MT RAD51AP1 HIVEP2 FEN1 MPEG1 DNA2 DYRK3 EXO1 PHACTR1 DSCC1 MCM7 CDC7 RFC5 DUSP1 IL1B LRP4 GMNN LEF1 DHFR CARD16

Column: NIHMS675373-supplement-2.xls-Table_S2_Upregulated_genes-Gene_Symbol
Caption: are depicted in Fig. 3, with the complete gene lists provided in the supplement (**Supplementary Tables 2**)
Genes (90): BEST3 FAM43A NPY SH3BP2 RASSF4 ATP4B SOCS1 SYTL2 GSN GPR171 TLE1 AP1S3 HLA-DMA LILRB1 MTMR3 ADRB1 TARS3 CD53 CLEC18A SERINC2 CLEC18C PIK3IP1 OLAH TXNIP TP53INP1 CHKA COLEC12 CD52 CORO2B ARHGEF18 ISG20 BTG2 TBC1D10A SMIM3 CYTH3 SOCS2 TMT1A TBCD TDRD9 KLF13 PHF8 SHANK3 ARMC12 SLC44A1 RCAN1 STAG3 CHST7 FKBP5 NEDD9 TMEM100 GSDME CASTOR1 CFAP251 AKNA CHRNA1 PRDM1 ADAMTS17 BTG1 OGFRL1 PDE2A TSC22D3 PALM2AKAP2 TNFSF4 CPQ NFKBIZ KLF2 SIK1 HLA-DMB RGS1 LILRA2 CLN8 LSS CLEC18B PVRIG CA2 PPP1R16B DAPL1 SPAG4 LILRB2 P2RY14 OR7A5 VPS37B GZMK CSGALNACT1 RHEX RNASE6 SMAP2 BIRC3 YBX3 DPEP1
